Source: Rummagene, which extracts columns of genes from supplementary tables. Genes are given as human symbols even where the study used another organism, and not in the table's order.

Genes (5): ABCB1 CYP1B1 DPP4 F2 GSK3B
Column: ECAM2021-6843828.nxml--Target; ECAM2021-6843828.nxml--Gene_name
Caption: is shown in Table 2 and the information of potential targets is shown in **Table 3**  The information of potential targetsGSK3BF2ABCB1DPP4CYP1B1

Paper: PMC8702313
